Paper: PMC11337591 (part 1 of 2)
Source: Rummagene, which extracts columns of genes from supplementary tables. Genes are given as human symbols even where the study used another organism, and not in the table's order.

Column: 13062_2024_520_MOESM1_ESM.xlsx-Supplementary_Table_6-Supplementary_Table_6_Upregulated_RNAs_in_circ_0020093-overexpressed_SKOV3_cells
Genes (1021): ABCB7, ABHD10, ABHD2, ABI1, ACAP2, ACBD3, ACBD5, ACIN1, ACLY, ACP1, ACSL3, ACTL6A, ADAM12, ADAMTS14, ADAMTS9, ADAMTSL3, ADD3, ADGRF1, ADGRL2, ADH5, ADPGK, AEBP2, AFG3L2, AFTPH, AGAP1, AGPAT5, AK3, AKAP11, AKAP5, AKIRIN1, ALDH18A1, ALDH1B1, ALG10B, ALG2, ALG9, AMMECR1L, ANAPC7, ANK1, ANKRD10, ANKRD13C, ANKRD40, ANKS1A, ANP32A, ANXA5, ANXA7, AP2B1, AP3S1, APBB2, APIP, APLP2, APOO, APP, APPL1, APTX, ARHGAP11A, ARHGAP18, ARHGEF11, ARID1A, ARID1B, ARK2C, ARL10, ARMC9, ARMH4, ARPC5, ARSJ, ASAP1, ASCC3, ASXL2, ATAD2, ATG3, ATL3, ATP13A3, ATP2A2, ATP5F1A, ATP5PD, ATP8B1, AUNIP, AZI2, B3GLCT, B3GNT2, B4GALT4, B4GALT5, BAG4, BAG5, BAIAP2L1, BAZ2A, BCL2L13, BCOR, BEND7, BFAR, BHLHE40, BICD2, BIRC3, BLTP1, BLTP2, BLTP3B, BMPR2, BMS1, BRCA1, BTG3, BTN3A1, BUB1, BZW1, C11orf58, C1orf115, C6orf89, C9orf72, C9orf78, CAAP1, CACNA2D3, CACYBP, CALB1, CALCOCO2, CALML4, CALU, CAMKK2, CANX, CAPZA1, CARS1, CASP4, CASP6, CASP8AP2, CAST, CAT, CBFB, CBLB, CCAR1, CCBE1, CCDC14, CCDC47, CCDC50, CCDC57, CCNB2, CCNDBP1, CCNL2, CD109, CD164, CD24, CD2AP, CDC26, CDC27, CDC42BPA, CDC42BPB, CDC50A, CDCA2, CDH13, CDH2, CDH6, CDK17, CDK5R1, CEBPG, CEBPZOS, CEP104, CEP55, CEP85, CEPT1, CERS6, CERT1, CGGBP1, CGNL1, CHD2, CHEK1, CHEK2, CHMP5, CIP2A, CKAP5, CKS1B, CLCN3, CLDN1, CLEC16A, CLP1, CLPX, CLSPN, CNOT11, CNOT7, COA7, COBL, COG7, COL4A3, COPB1, COX18, CPD, CPLANE1, CPM, CPSF2, CRAMP1, CREBBP, CREBZF, CREG1, CRIM1, CRISPLD1, CRNKL1, CRYZ, CRYZL1, CSE1L, CSNK1A1, CSNK2A1, CSTF3, CTBP2, CTNNA1, CTSS, CTTN, CUBN, CWF19L1, CYFIP1, CYP20A1, CYP4V2, DAP3, DARS1, DCAF10, DCAF4, DCBLD2, DCK, DCUN1D4, DCUN1D5, DDAH1, DDX17, DDX21, DDX31, DDX3X, DDX46, DDX5, DDX52, DENND3, DERL1, DGKE, DHFR, DHRS7, DIAPH1, DIAPH3, DICER1, DIMT1, DLAT, DLC1, DLG1, DLG5, DLGAP5, DNAJC13, DNAJC27, DNAJC3, DNAJC8, DNHD1, DNM1L, DOCK7, DONSON, DPY30, DPYD, DR1, DSG2, DSP, DUSP10, DUSP6, DYRK2, E2F8, EEF2K, EEIG2, EFNA5, EFR3B, EIF1AX, EIF2AK2, EIF2B1, EIF3A, EIF4E, EIF4EBP2, EIF4ENIF1, EIF4G3, EIF5, ELF1, ELOA, ELOVL7, EMC3, EML1, EMSY, ENAH, ENC1, ENOPH1, EP400, EPB41L4A, ERBIN, ERCC8, ERI1, ETV6, EVC, EXD2, F3, FAM110C, FAM120C, FAM162A, FAM168A, FAM171A1, FAM229A, FAM234B, FANCC, FAR1, FBXL3, FBXO25, FBXO38, FBXO7, FBXW8, FECH, FEZ2, FHIP2A, FIRRM, FKBP3, FNBP1, FNBP4, FNDC3B, FNIP1, FOXO1, FRAS1, FRYL, FUCA1, FXR1, FYN, FYRD1, FYTTD1, GALNT10, GALNT11, GAR1, GASK1B, GATAD2B, GEMIN6, GID4, GID8, GINS1, GINS3, GJA1, GJC1, GLDC, GLE1, GLG1, GLS, GMEB1, GMPR2, GNA11, GNA13, GNAI1, GNAI3, GNAQ, GNB5, GNE, GNL2, GNPTAB, GOLGA3, GOLGA6L9, GOLGA8B, GOLM1, GPAT3, GPC4, GPSM2, GSDME, GSPT1, GTF2A1, GTF2H2, GTF2I, GTF2IRD2B, GTF3C3, GUF1, HABP4, HDLBP, HEATR3, HEATR5A, HECTD1, HELZ, HERPUD2, HMGA2, HMGB2, HNRNPA1, HNRNPA3, HNRNPLL, HNRNPR, HNRNPU, HOXA9, HPS4, HS2ST1, HSPA4, HSPD1, ICMT, IFIT3, IFT22, IFT54, IGF1R, IGF2R, IK, IL18, IL6R, INPP5F, INTS10, INTS6, IPO11, IPPK, IQCJ-SCHIP1, IREB2, IRF6, ISOC1, ITGA6, ITGAV, ITGB1, ITGB1BP1, ITSN1, IWS1, JADE1, JAG1, JAZF1, KANSL1, KATNIP, KBTBD4, KCMF1, KCNMB3, KCTD10, KDELR3, KDM1A, KDM2A, KDM2B, KIAA1549L, KIAA1958, KIF11, KIF16B, KIF20A, KIF24, KIRREL1, KLC1, KLF13, KLHL15, KLHL29, KLHL36, KMT2C, KMT2E, KNOP1, KPNA4, L2HGDH, L3MBTL1, LAMA3, LAMP2, LANCL1, LANCL2, LAPTM4A, LAPTM4B, LARP1, LARP4B, LATS1, LDHB, LDLR, LDLRAD3, LEAP2, LETMD1, LGALS8, LHX1, LIG3, LIMA1, LIMCH1, LMNB1, LMO3, LMTK2, LPGAT1, LPP, LRIG1, LRP4, LRRC42, LRRC57, LRRC58, LRRC8C, LRRN1, LTBP1, LTV1, LUC7L2, LYG1, LYRM1, LYRM2, LZIC, MADD, MAGI3, MAL2, MAML1, MAML2, MANBA, MAP1LC3B, MAP3K15, MAP4K5, MAPK9, MAPRE2, MARCKS, MARK3, MARS2, MARVELD2, MBOAT2, MCCC1, MCM3, MCM3AP, MDM2, MEAF6, MECOM, MECP2, MED13, MELK, MET, METAP2, MFAP1, MFF, MFSD1, MFSD11, MID1, MIDEAS, MIEF1, MIEF2, MLEC, MLKL, MLLT10, MLLT11, MMGT1, MNAT1, MORF4L2, MRAS, MRPL33, MRPL45, MRPL47, MRPS10, MRPS17, MSANTD3-TMEFF1, MSH3, MSH6, MSI2, MSL1, MSMO1, MTA3, MTCL1, MTERF4, MTHFD1, MTHFD1L, MTIF2, MTRF1L, MTX2, MYH3, MYO5B, MYSM1, NAA15, NAA30, NAA50, NAE1, NAP1L4, NASP, NAV1, NBPF12, NBPF19, NCAPG, NCBP2, NCOA6, NDUFA9, NEDD4L, NEK4, NEK7, NETO2, NFE2L2, NFE2L3, NFIA, NFIB, NFKB1, NFRKB, NGDN, NHS, NINL, NMNAT1, NOD1, NOL4L, NOLC1, NOP56, NPC1, NPIPB5, NPNT, NPTN, NR1D2, NR3C1, NSD2, NSMCE2, NTN4, NTNG1, NUCKS1, NUCLEOLIN, NUDT11, NUDT15, NUFIP2, NUP188, NUP50, NUP54, ODF2, OGFRL1, OLA1, OPA1, ORC1, ORMDL1, OSBPL10, OSBPL1A, OSBPL2, OSGIN2, OSTC, OSTF1, OTUD3, PABIR2, PACSIN2, PAFAH1B1, PAM, PAN2, PAPLN, PAPOLA, PARP1, PARP16, PARP2, PATL1, PAWR, PBDC1, PCCA, PCDHAC2, PCDHB15, PCDHGB6, PCF11, PCM1, PCSK5, PCTP, PDCD11, PDE6A, PDHB, PDLIM5, PDP1, PDS5A, PDS5B, PDZD2, PDZD8, PER2, PERP, PHACTR4, PHAF1, PHF10, PHF8, PHIP, PHTF1, PICALM, PIGG, PIGX, PIK3C2A, PIK3C2B, PIK3R4, PILRB, PIP4K2B, PITPNA, PJA2, PKN2, PLAA, PLAT, PLEKHA2, PLEKHA3, PLEKHA7, PLPP1, PLRG1, PNMA1, PNN, PNO1, POLE3, POLR1A, POLR2M, PPARG, PPIC, PPM1K, PPP1R12A, PPP1R13B, PPP1R14C, PPP1R2B, PPP1R3D, PPP2CB, PPP2R2A, PPP2R2C, PPP2R5C, PPP3CA, PPP3CC, PPP4R3B, PPP4R4, PRKAA1, PRKAA2, PRKD3, PRMT6, PRPF3, PRPF39, PRRG1, PSAT1, PSMC2, PSMD11, PSMD14, PSMD7, PSTPIP2, PTCD2, PTGES3, PTGFRN, PTPN12, PTPN9, PTPRA, PTPRB, PTPRK, PTTG1, PXDN, PXK, PYGL, PYURF, RAB1A, RAB21, RAB23, RAB28, RAB3GAP1, RAB5B, RAB6A, RABGEF1, RAD1, RAD50, RALB, RAN, RAP2B, RASSF2, RBBP6, RBBP7, RBM26, RBM34, RBMS2, RC3H2, RCN2, RFFL, RFK, RGPD5, RIC1, RIMKLB, RIMOC1, RINT1, RIOX2, RMDN1, RMND1, RNF103, RNF11, RNF115, RNF141, RNF6, RNGTT, ROCK1, ROR1, RPE, RPL17, RPL22, RPL7, RRAGA, RRM1, RRM2, RSRP1, RTCA, RTN4, RUBCN, RUFY1, RUNX1, RUNX2, RWDD1, RWDD2B, SALL1, SAMD4A, SAP30L, SBNO1, SCAF4, SCAF8, SCARB2, SCCPDH, SCHIP1, SCO1, SCYL3, SEC11A, SEC24A, SEC31A, SEL1L, SEMA4D, SEMA6A, SENP5, SEPHS2, SERBP1, SERPINB9, SERTAD2, SETD2, SETD4, SETD6, SETDB1, SETX, SGCB, SGMS1, SGPP1, SGTB, SH2D4A, SH3PXD2A, SH3PXD2B, SIK3, SIPA1L1, SKAP2, SKIC8, SKP2, SLAIN2, SLBP, SLC24A3, SLC25A15, SLC25A36, SLC25A37, SLC30A9, SLC35F2, SLC38A2, SLC39A8, SLC41A2, SLC49A4, SLC6A16, SLCO1B3, SLK, SMAD3, SMARCA2, SMARCAD1, SMARCE1, SMC5, SMCHD1, SMG6, SMG8, SMNDC1, SMOC2, SMYD4, SNAI2, SNAP23, SNIP1, SNRPD1, SNRPD3, SNW1, SNX18, SNX19, SNX2, SNX30, SNX7, SOCS5, SOCS6, SORL1, SOS1, SPA17, SPCS2, SPECC1, SPEN, SPIN4, SPMIP4, SPRED1, SPRING1, SPRY3, SPTAN1, SPTLC1, SPTY2D1, SRD5A1, SRRM2, SRSF11, SRSF6, SS18, SSR3, ST3GAL1, STAMBP, STARD3NL, STAU1, STK17A, STK32A, STK39, STT3B, SUMO1, SUPT20H, SVBP, SYAP1, SYBU, SYK, SYNJ2BP, TAF5L, TANGO6, TASOR2, TATDN2, TBC1D22B, TBC1D2B, TBCEL, TCEAL9, TCP1, TDP2, TEP1, TFCP2, THG1L, THOC2, THSD1, THUMPD1, TIAL1, TICRR, TIFA, TIMMDC1, TLCD4, TLE4, TLK1, TLN2, TLR5, TM2D2, TMED10, TMEM131L, TMEM165, TMEM237, TMEM248, TMEM65, TMOD3, TOP1, TOP2B, TOPBP1, TOR1AIP1, TPD52L1, TPM3, TRA2B, TRAF5, TRAM1, TRERF1, TRHDE, TRIM25, TRIM33, TRMT6, TSC22D1, TSC22D2, TSEN2, TSLIG2, TSPYL1, TTC28, TTC39C, TUBGCP3, TULP3, TUSC3, TXNL4B, TYW2, U2SURP, UBA6, UBE3A, UBE4A, UBE4B, UBTD2, UBXN2A, UFC1, UGCG, UGP2, UGT1A6, UHMK1, UIMC1, URB2, USP10, USP47, USP48, USP9X, UTP4, UVSSA, VCPIP1, VHL, VKORC1L1, VPS13A, VPS26C, VPS35L, VPS39, VPS4B, VPS53, VSIG10, VWA8, WASF3, WASHC3, WDR33, WDR5B, WEE1, WHAMM, WWC3, XPNPEP1, XPO6, XPR1, XRN1, YARS2, YIPF1, YLPM1, YME1L1, YTHDF2, YWHAB, ZBED5, ZBTB1, ZBTB10, ZBTB2, ZBTB24, ZBTB25, ZBTB44, ZC3H14, ZC3HAV1, ZCCHC17, ZDHHC2, ZDHHC6, ZDHHC7, ZFHX3, ZFYVE1, ZHX2, ZKSCAN4, ZMYM4, ZMYND8, ZNF140, ZNF207, ZNF217, ZNF226, ZNF268, ZNF274, ZNF302, ZNF317, ZNF32, ZNF33B, ZNF37A, ZNF407, ZNF416, ZNF490, ZNF510, ZNF557, ZNF571, ZNF618, ZNF738, ZNF75A, ZNF770, ZNF830, ZNF84, ZNF891, ZNHIT6, ZSWIM6

Column: 13062_2024_520_MOESM1_ESM.xlsx-Supplementary_Table_6-Unnamed_1
Genes (1027): ABCB10, ABHD13, ABITRAM, ABRAXAS2, ACO1, ACOT13, ACTR3, ACTRT3, ACVR1, ADAMTS1, ADAMTS5, ADARB1, ADO, ADSS2, AFAP1, AFAP1L2, AGPS, AIMP1, AKR1C3, AKTIP, ALCAM, ALDH3A2, ALDH9A1, ALG13, ALMS1, ALX1, AMIGO2, AMMECR1, ANKEF1, ANKIB1, ANKRD12, ANKRD33B, ANKRD49, ANKRD50, AP1S3, AP3B1, AP3M1, AP5M1, APAF1, APPL2, AQR, ARFGAP3, ARFGEF1, ARHGAP10, ARHGAP19, ARHGAP21, ARHGAP29, ARHGEF37, ARID2, ARIH2, ARL14EPL, ARL17A, ARL5B, ARMH3, ARNT, ARPP19, ARSK, ASAH1, ASH1L, ASH2L, ASNSD1, ATF2, ATF7, ATF7IP, ATG12, ATL2, ATP11A, ATP1B1, ATP2C1, ATP8A1, ATRX, ATXN10, ATXN7, ATXN7L3B, BBX, BCAT1, BCDIN3D, BECN1, BEND3, BICC1, BIRC6, BLM, BLMH, BLOC1S5, BMAL2, BMP2K, BPNT2, BRI3BP, BST1, BTBD1, BTBD3, BTN2A1, C12orf56, C1orf116, C1orf21, C2CD3, C3orf62, C4orf46, C5orf22, C8orf76, CA5B, CAB39, CAMSAP2, CAPN7, CASP7, CAV1, CBFA2T2, CBX1, CCDC150, CCDC191, CCDC25, CCDC43, CCDC66, CCL28, CCNA2, CCNG2, CCNH, CCT2, CCZ1B, CD34, CDC123, CDC42, CDC5L, CDC73, CDK12, CDK13, CDK14, CDK19, CDK5RAP2, CDK8, CDKAL1, CDON, CDR2, CDS2, CDV3, CDYL, CEMIP2, CENPE, CEP20, CEP250, CEP43, CEP57, CFI, CFLAR, CHD3, CHD4, CHDH, CHMP4C, CHRNA5, CHSY1, CHUK, CILK1, CIRSR, CIT, CLCC1, CLCN6, CLIC4, CLINT1, CLN5, CLTC, CLTCL1, CNEP1R1, CNOT10, CNOT2, COG3, COL27A1, COL5A2, COPS5, CORO1C, CPAP, CPE, CPOX, CPT1A, CRBN, CREB1, CRLF3, CSNK2A2, CSNK2A3, CSRNP2, CTCF, CTNNAL1, CTPS1, CTSV, CUL1, CUL3, CYP27C1, CYTH1, CYTH3, DBR1, DCAF12, DCTN5, DCUN1D3, DDHD1, DDIT3, DDX19A, DDX24, DECR1, DENND4A, DENND5B, DEPDC5, DEPDC7, DGKH, DHTKD1, DHX29, DHX32, DHX35, DIDO1, DIP2A, DIP2C, DISP1, DIXDC1, DKC1, DMTF1, DNAJA1, DNAJC25, DNMT3A, DNMT3B, DOP1A, DPP8, DPY19L1, DPYSL2, DPYSL3, DRC9, DRG1, DROSHA, DTL, DTX3L, DUSP12, DYNC1LI1, DYNC2H1, DYNC2I1, EDIL3, EED, EGFR, EIF2AK1, EIF2S3, EIF3L, EIF4G2, ELAPOR2, ELF2, ELK4, ELL2, ELP2, ENDOD1, ENTPD4, ENTPD5, EOGT, EP300, EPB41L2, EPS15, ERCC5, ERH, ERLEC1, ERMAP, ERN1, ERRFI1, ESD, EXO5, EXOC1, EXOC8, EXOSC10, EXOSC8, EYA4, EZH2, FAM114A1, FAM161B, FAM91A1, FASTKD1, FBN2, FBXL17, FBXO21, FBXO9, FBXW2, FDFT1, FERMT2, FGD6, FGFBP1, FH, FHIP1A, FHOD3, FIGN, FKBP15, FKTN, FLVCR1, FMN1, FMNL2, FNDC3A, FNTA, FOXC1, FOXO3, FOXP1, FRK, FRMD6, FRRS1, FUBP1, FUBP3, FZD3, GABRE, GALNT4, GARRE1, GATAD1, GDAP2, GDE1, GDF7, GFOD1, GFPT1, GGA2, GGNBP2, GGPS1, GINS4, GIT2, GJA3, GK5, GLI3, GLRB, GLRX3, GLT8D1, GMCL1, GMNN, GMPS, GNB4, GNPNAT1, GNS, GOLGA5, GOLGA8A, GOLPH3, GOLPH3L, GPATCH4, GPATCH8, GPBP1, GPBP1L1, GPCPD1, GPD1L, GPHRA, GPR161, GPR75, GRK5, GRSF1, GSTCD, GYG1, H1-0, HACD3, HADHA, HADHB, HAUS6, HDAC1, HDAC8, HDHD2, HEATR1, HEATR6, HGSNAT, HIPK1, HIVEP2, HMCN1, HMGCS1, HMGXB4, HNRNPH2, HNRNPK, HNRNPUL2, HOMER1, HOOK3, HOXB3, HOXD3, HOXD4, HP1BP3, HPSE, HSBP1, HSD17B12, HSD17B4, HSDL2, HSP90AA1, HSPA14, HSPA9, HTT, IARS1, IARS2, ICA1L, ICE1, IDH3A, IFNAR1, IFRD1, IFT80, IKZF5, IL13RA1, IL1R1, INO80D, INPP4A, INSR, IQGAP1, IRGQ, ISCA1, IST1, ITCH, ITFG1, ITGB6, ITGB8, ITPRID2, ITPRIPL2, ITSN2, JKAMP, JMY, KALRN, KANSL2, KANSL3, KARS1, KATNA1, KATNAL1, KBTBD2, KBTBD7, KCTD13, KDM4A, KIAA1143, KIAA1217, KIF13B, KIF15, KIF21A, KIF2A, KIF2C, KIF3A, KLHL9, KMT2A, KMT5B, KPNA2, KPNA3, KRAS, KYAT3, L3MBTL3, LAMTOR5, LAP3, LARS1, LATS2, LBH, LCT, LGALSL, LGR4, LHFPL6, LIMD1, LITAF, LMBRD1, LONRF3, LRBA, LRPPRC, LRRFIP1, LSM1, LSM14A, LUC7L3, LURAP1L, LYN, LYSMD1, LYST, MACF1, MACO1, MANSC1, MAP3K13, MAP3K2, MAP3K5, MAP7D2, MAPK6, MAPKAPK5, MAT2B, MBTD1, MCFD2, MCM8, MCTS1, ME2, MED28, MEMO1, METAP1, METTL6, MGA, MIB1, MICAL2, MICU1, MIER3, MINPP1, MIPEP, MKRN1, MKRN2, MLLT3, MMP16, MOAP1, MOCOS, MON2, MORC2, MOSMO, MRAP2, MRE11, MRPL30, MRPS31, MRPS33, MRTFB, MSH2, MSL3, MSS51, MTDH, MTERF2, MTF2, MTFR2, MTIF3, MTMR1, MTMR6, MTR, MYCBP, MYL12A, MYO1B, MYO1D, MYO1E, MYO5C, MYO6, NAA16, NAPEPLD, NAPG, NARS1, NBPF1, NBPF14, NBPF8, NCAPG2, NCEH1, NCKAP1, NCOR1, NDC80, NDUFAF1, NDUFV2, NEDD9, NEO1, NFIL3, NIBAN1, NIPA2, NIPAL1, NIPAL3, NMT2, NOL8, NOL9, NOTCH2, NPEPPS, NPM1, NR2C1, NR2C2, NR3C2, NRDE2, NREP, NRP2, NSD3, NSL1, NUAK1, NUBPL, NUDCD1, NUDT5, NUP133, NUP37, NUSAP1, NWD1, OAS2, ODC1, OGFOD1, OGT, PABIR1, PABPC1L, PAK1IP1, PAK2, PANK2, PANX1, PAPSS1, PAQR5, PARD6B, PARG, PARP14, PARP4, PARP6, PAXBP1, PBX3, PCDHGA6, PCDHGB2, PCMT1, PCMTD2, PCNT, PCNX2, PCYOX1, PDE12, PDE7B, PDGFC, PDIA6, PDK1, PDP2, PDPK1, PDPR, PDSS2, PDXDC1, PER3, PEX2, PFKFB2, PFN2, PGBD1, PGM2, PHAX, PHF20L1, PHF6, PI4K2B, PIAS2, PIGC, PIGH, PIGK, PIK3CA, PIK3CB, PIK3R1, PIKFYVE, PKNOX1, PKP2, PKP4, PLA2R1, PLCB4, PLCE1, PLCG2, PLEKHA1, PLK2, PLK4, PLS3, PLSCR4, PM20D2, PNISR, PNPLA3, POC1B, POGLUT3, POGZ, POLA1, POLG2, POU2F1, PPFIA1, PPFIBP1, PPIP5K1, PPM1B, PPM1D, PPP1CC, PPP2R3A, PPP2R5E, PPP4R3A, PRDM5, PRDM6, PREP, PREX2, PRKAG1, PRKAR1A, PRKCI, PRKD1, PRKDC, PRKX, PRP4K, PRR11, PRRC1, PRUNE2, PRXL2A, PSMD6, PTAR1, PTBP3, PTK2, PTPN11, PTPN13, PTPN4, PTRH2, PUDP, PUM1, PWWP2A, RAB11FIP2, RAB11FIP4, RAB12, RAB14, RAB22A, RAB2B, RAB3GAP2, RAB3IP, RABEP1, RABGAP1L, RAD23B, RAF1, RAI14, RALGAPA1, RALGPS1, RANBP9, RAP2A, RASA2, RASSF3, RBBP9, RBL1, RBL2, RBM15, RBM25, RBM28, RBM33, RBM47, RBM6, RBM8A, RBMS1, RBX1, RCOR3, RDH10, RDH11, REL, REXO2, RFC3, RFC5, RFX5, RGPD8, RHOT1, RICTOR, RIOK3, RLIM, RMP64, RNASEH1, RNF13, RNF145, RNF182, RNF20, RNF38, RNF4, RNF8, RP2, RPA1, RPF1, RPL11, RPL17-C18orf32, RPP30, RPRD1A, RPRD1B, RPS24, RPS3A, RPS4X, RRP1B, RTN4IP1, RUFY2, RYBP, SANBR, SAR1A, SART3, SATB2, SAV1, SAXO6, SCD, SCML2, SEC23A, SEC23IP, SECISBP2, SECISBP2L, SERINC3, SESTD1, SET, SETDB2, SF3B1, SFXN1, SGCE, SGK1, SGPL1, SH3BP4, SH3D19, SHISAL1, SHQ1, SHTN1, SIRT1, SIX4, SKIC3, SLC18B1, SLC24A1, SLC25A24, SLC25A40, SLC25A43, SLC26A2, SLC30A7, SLC35F5, SLC35G2, SLC38A1, SLC39A14, SLC39A6, SLC44A1, SLC4A7, SLC5A3, SLC71A1, SLFN5, SMAD1, SMAD2, SMARCA1, SMG7, SMIM14, SMYD2, SNAPC5, SNRNP48, SNRPB2, SNX14, SNX6, SOAT1, SON, SORBS1, SPART, SRBD1, SREK1, SRGAP2B, SRSF8, SS18L1, SSBP2, SSX2IP, STAM, STARD9, STAT1, STAT3, STBD1, STK26, STK38, STRIP2, STRN3, STX16, STX18, STX3, STX8, STXBP5, SUCLG2, SUCO, SUGP2, SUPT16H, SUPT6H, SUPV3L1, SUSD5, SWAP70, SYNCRIP, SYNE2, SYT16, SYTL2, TAB2, TAF1, TAF2, TAF5, TARS1, TBC1D1, TBC1D14, TBC1D15, TBC1D19, TBCE, TBL1X, TBL1XR1, TBPL1, TBX15, TCERG1, TCF12, TCP11L1, TDG, TDP1, TEAD1, TENT4A, TEX2, TGFA, TGFBR1, TGFBR2, TGOLN2, TGS1, THEM4, TJP1, TJP2, TM9SF2, TMEM116, TMEM126A, TMEM135, TMEM167B, TMEM168, TMEM181, TMEM184C, TMEM245, TMEM268, TMEM41A, TMEM87A, TMEM97, TMEM9B, TMTC4, TMX4, TNFAIP3, TNFRSF10B, TNPO1, TOMM20, TOMM70, TOPORS, TOR1AIP2, TP53BP2, TPM4, TPMT, TPP2, TPST1, TPX2, TRA2A, TRAK1, TRAM2, TRAPPC11, TRAPPC6B, TRIM2, TRIM34, TRIM36, TRIM45, TRMO, TRMT10B, TRMT61B, TRPC6, TRPM7, TSLIG3A, TSNAX, TSPAN5, TTC1, TTC13, TTC19, TTC23, TTI1, TUBE1, TUT4, TVP23C-CDRT4, TYW1, UBASH3B, UBE2D3, UBE2W, UBR1, UBXN4, UGDH, USF3, USP12, USP25, USP27X, USP3, USP31, USP34, USP37, USP4, USP40, USP42, USP49, USP6, USP6NL, UST, UTP14C, UTP23, VAMP3, VANGL1, VAPA, VCL, VEZT, VIRMA, VPS29, VPS33A, VPS36, VPS54, VTA1, VTI1A, WASHC5, WDFY1, WDR12, WDR26, WDR37, WDR7, WDR70, WIPF2, WIPI1, WNK1, WTAP, WWC2, XPNPEP3, XPO1, XRCC6, XYLT1, YIPF5, YTHDC1, YWHAQ, ZBED2, ZBTB18, ZBTB33, ZBTB39, ZC3H12B, ZC3H7A, ZC3HAV1L, ZFAND5, ZFAND6, ZFC3H1, ZHX3, ZMPSTE24, ZMYM1, ZNF117, ZNF135, ZNF16, ZNF175, ZNF18, ZNF197, ZNF211, ZNF223, ZNF232, ZNF250, ZNF251, ZNF266, ZNF281, ZNF3, ZNF329, ZNF41, ZNF410, ZNF417, ZNF43, ZNF451, ZNF473, ZNF512, ZNF516, ZNF518B, ZNF519, ZNF532, ZNF548, ZNF577, ZNF584, ZNF586, ZNF587B, ZNF605, ZNF606, ZNF607, ZNF611, ZNF621, ZNF625, ZNF667, ZNF740, ZNF766, ZNF829, ZNF85, ZNF850, ZNF852, ZNF90, ZNF91, ZNG1A, ZNG1F, ZNHIT3, ZSCAN26, ZXDB

Column: 13062_2024_520_MOESM1_ESM.xlsx-Supplementary_Table_6-Unnamed_2
Genes (950): AADAT, ABCA1, ABCC2, ABCC4, ABCC5, ABLIM1, ACAD11, ACER3, ACOX1, ACTR10, ACTR8, ACVR2A, ADAR, ADIPOR2, ADNP, AFG1L, AFG2A, AGFG1, AGO1, AGO2, AGPAT4, AGTPBP1, AIDA, AKT3, ALG5, ALG8, ALPK1, ALPK3, ANAPC4, ANKHD1, ANKHD1-EIF4EBP3, ANKLE2, ANKMY2, ANKRD17, ANKRD28, ANKRD36, ANO6, AP1G1, AP4E1, APPBP2, ARCN1, AREL1, ARGLU1, ARHGAP26, ARHGAP32, ARHGAP35, ARHGEF10, ARHGEF28, ARHGEF7, ARIH1, ARK2N, ARL6IP5, ARMC1, ARMC8, ARNT2, ARPC2, ARRDC3, ASAP2, ASB3, ASB7, ASB8, ASNS, ASTE1, ASXL1, ATAD1, ATG2B, ATM, ATOSA, ATP10D, ATP1B3, ATP5F1C, ATP6V0A2, ATP6V1B2, ATP6V1C1, ATP6V1G1, ATPSCKMT, ATRN, ATRNL1, ATXN3, AURKA, AZIN1, B2M, B3GALNT2, BAZ1B, BICRAL, BKGD, BLTP3A, BMPR1A, BNC2, BNIP3L, BPGM, BPNT1, BRAP, BRD8, BTBD10, BTBD19, BTBD9, BTRC, BUB3, BZW2, C11orf71, C14orf119, C14orf132, C17orf75, C19orf18, C1orf52, C21orf91, C2orf42, C6orf62, CACNG8, CACUL1, CALD1, CAMSAP1, CAND1, CAP1, CAPRIN1, CASK, CASP10, CASP8, CATSPER2, CBR4, CBX5, CCDC117, CCDC146, CCDC149, CCDC6, CCDC77, CCNL1, CCNYL1, CD47, CDADC1, CDC14B, CDC25C, CDCA7L, CDKN2AIP, CDS1, CDYL2, CENPI, CENPL, CENPN, CEP152, CEP192, CEP290, CEP76, CEP78, CEP95, CETN2, CFAP251, CFAP54, CGRRF1, CHCHD7, CHD6, CHD7, CHD8, CHIC1, CHMP3, CHP1, CHST15, CLDN4, CLDND1, CLIC6, CLMP, CLNS1A, CMTM6, CMTR2, CNBP, CNOT1, COG6, COIL, COMMD2, COP1, COPS3, COPS4, COQ3, COQ5, COX16, CPNE3, CRIPT, CSDE1, CTDSPL, CTDSPL2, CTNNB1, CTNND1, CTPS2, CTTNBP2, CUL4A, CUTC, CWC25, CYP2R1, DBT, DCAF5, DCLRE1A, DCTN4, DCTN6, DDHD2, DDIT4L, DDX1, DDX18, DDX42, DDX47, DDX50, DDX55, DENND4C, DEPDC1B, DERA, DHX15, DHX33, DHX40, DHX9, DIO2, DMXL2, DNAJA2, DNAJC18, DNAJC24, DOCK1, DOCK8, DOP1B, DPM1, DRAM1, DRAM2, DSE, DUSP11, DUSP16, DYM, DYNC1I2, DYNC1LI2, E2F7, ECI2, EDRF1, EFCAB14, EFR3A, EGLN1, EIF2AK3, EIF2S3B, EIF3M, EIF4B, ELOVL2, ELOVL4, ELOVL5, ELP1, EML4, EMP1, ENOSF1, ENOX2, ENPP1, EPB41L4B, EPC1, EPC2, ERAP1, ERC1, ERCC3, ERI2, ERLIN2, ERMARD, ERMP1, ERO1A, ETF1, ETFA, ETFDH, EZH1, F2R, FAF1, FAF2, FAM120B, FAM149B1, FAM168B, FAM199X, FAM204A, FAM20B, FAM220A, FAM227A, FAM76A, FAN1, FANCI, FASTKD3, FASTKD5, FBN1, FBXL2, FBXL4, FBXO11, FBXO3, FBXO4, FBXO45, FBXW11, FCHSD2, FERRY3, FHDC1, FHL1, FKBP7, FLI1, FNBP1L, FSTL1, FTO, FUNDC1, FZD6, G3BP1, GABBR1, GALNT1, GAN, GANC, GAPVD1, GARIN1A, GARNL3, GBP5, GCLC, GDA, GEMIN2, GIGYF2, GLIPR1, GLRX, GNG12, GOLGA1, GON4L, GOPC, GORAB, GPHRB, GRAMD2B, GRB10, GREB1L, GRHL1, GRIN2B, GSDMB, GSK3B, GTF2E1, GTF2E2, GTF2H3, GTF3C4, GTPBP4, H2AC6, HAL, HARS2, HAUS2, HAUS3, HBS1L, HDAC2, HDDC2, HECA, HEMK2, HERC2, HERC5, HEXB, HIP1, HIPK2, HK2, HLCS, HMGB3, HMGN4, HPS3, HSF2, HSPA12A, HUNK, HUS1, HUWE1, IBTK, IFT172, IFT52, IFT70A, INO80, INPP4B, INPP5B, INSYN2B, INTS14, INTS2, INTS8, IPO8, IPO9, IQCB1, ITGA2, IVNS1ABP, JAK1, JARID2, KAT2B, KAT6A, KAT6B, KBTBD6, KCTD20, KCTD3, KCTD4, KDM1B, KDM3B, KDM4D, KIAA0040, KIAA0753, KIAA1671, KIF4B, KIT, KLF11, KLHDC10, KLHDC2, KLHL11, KLHL2, KLHL24, KLHL5, KLHL8, KNTC1, KPNA6, KSR2, LAMC1, LARP1B, LASP1NB, LBR, LDAH, LDHA, LEMD3, LEPROT, LHFPL2, LINS1, LNX2, LPAR1, LPIN1, LPXN, LRATD2, LRCH1, LRCH3, LRP12, LRP6, LRP8, LRRC37A3, LRRC37B, LSAMP, LTA4H, LXN, MALT1, MAP1B, MAP2, MAP2K4, MAP3K7, MAP3K8, MAP4K4, MAPDA, MAPRE1, MAT2A, MCC, MCIDAS, MCL1, MCM10, MCOLN3, MCPH1, MCTP1, MED13L, MED14, MED17, MED20, MED23, MED6, MEIOB, MEIS1, MEIS2, METTL16, METTL9, MFAP3L, MFAP5, MFHAS1, MFN1, MGME1, MIER1, MKLN1, MMADHC, MMP1, MORF4L1, MPC1, MPHOSPH8, MPHOSPH9, MRPL13, MRPS22, MRRF, MSL2, MTHFD2, MTMR2, MTMR3, MTMR9, MTPN, MTRR, MYCBP2, MYH10, MYL12B, MYLIP, MYO10, MYO5A, MYOF, MYOM3, MYZAP, N4BP1, NAA25, NAA35, NAB1, NARS2, NAT1, NAV2, NCAPD3, NCBP3, NCOA2, NCR3LG1, NDC1, NDST1, NDUFAF5, NET1, NF1, NFATC3, NFX1, NFXL1, NGLY1, NIF3L1, NIFK, NKRF, NKX3-1, NLK, NLN, NOL11, NOS1, NPHP3, NPIPB15, NRAS, NRBF2, NRDC, NSA2, NSD1, NSUN2, NUB1, NUDT4, NUMB, NUP107, NUP153, NUP42, NUP98, NUS1, NXPE3, OCLN, OCRL, OPN3, ORC2, OSBP, OSBPL11, OSBPL3, OSBPL6, OSBPL9, OSGEPL1, OSMR, OTUD4, OTUD7B, P4HA1, PALS1, PANK1, PANK3, PAPOLG, PARD3, PARD3B, PARM1, PARP8, PATL2, PCDH9, PCGF6, PCYT1A, PDCL, PDE1C, PDE4D, PDIK1L, PDK3, PDPK1, PEX13, PGBD2, PGM3, PHF20, PHLPP1, PIGW, PIK3AP1, PIP4K2A, PIP5K1A, PLCH1, PLCL2, PLEKHA8, PLEKHH1, PLGLB1, PLPBP, PNPT1, PODXL, POGK, POGLUT1, POGLUT2, POLD3, POLR3C, POP1, PPA1, PPHLN1, PPIL1, PPIP5K2, PPM1H, PPP2R5A, PPP3CB, PPP6R3, PPT1, PRDM10, PRDM2, PRDM4, PRICKLE1, PRIM2, PRMT3, PRMT9, PRORP, PRPF4, PRR5-ARHGAP8, PRRC2C, PRRG4, PRRX1, PSD2, PSEN1, PSPC1, PTGES3L-AARSD1, PTP4A1, PTP4A2, PTPN21, PTPRJ, PTPRM, PUM2, PURB, PUS7, QKI, QNG1, QTMAN, RAB11FIP1, RABGAP1, RABGGTB, RAD17, RAD18, RAD51C, RAD52, RAD54B, RAD9B, RALBP1, RALGAPB, RAMAC, RAP2C, RAPGEF2, RAPGEF5, RAPGEF6, RAPH1, RAVER2, RBBP4, RBFOX2, RBM3, RBM39, RCBTB1, RCOR1, REEP1, REV1, RGL1, RHOBTB3, RIN2, RMC1, RMND5A, RNASE4, RNF111, RNF14, RNF150, RNF19A, RO60, RPAIN, RPL4, RPP14, RPS6KB1, RRAGB, RRAGD, RRN3, RSBN1, SAAL1, SACM1L, SAMHD1, SASH1, SBF2, SC5D, SCART1, SCIN, SDCCAG8, SEC23B, SEC24B, SEC24D, SEC31B, SEH1L, SEL1L3, SENP1, SENP2, SERTAD4, SETD3, SETD5, SETD7, SETMAR, SFMBT1, SFT2D2, SH3GL3, SH3KBP1, SHCBP1, SHOC2, SIAH1, SIK2, SIRAL2, SKIL, SLC10A7, SLC11A2, SLC12A2, SLC12A6, SLC14A2, SLC19A2, SLC20A1, SLC23A2, SLC25A14, SLC25A16, SLC25A17, SLC25A32, SLC35A5, SLC35B4, SLC35E3, SLC37A3, SLC38A9, SLC4A1AP, SLC4A8, SLC9A7, SLF2, SLFN13, SMAD5, SMURF1, SNRNP200, SNTB1, SNTB2, SNX29, SNX5, SNX9, SOCS4, SOCS7, SOS2, SOX4, SPAG1, SPAG9, SPATS2, SPECC1L, SPIDR, SPOCK1, SPP1, SPPL2A, SPTBN1, SRP72, SRSF1, SRSF10, SRSF5, SSH1, ST6GAL1, STAG1, STARD13, STARD7, STIL, STK17B, STRADB, STRAP, STRN, STX7, SULT4A1, SVIL, SYNC, SYNE1, SYNJ2, SYNM, TACSTD2, TADA1, TAOK1, TARDBP, TARS3, TBC1D4, TBC1D5, TBC1D8, TBC1D9, TCEANC, TCEANC2, TDRP, TENM3, TET3, TFAM, TFB1M, TGFBRAP1, THAP6, THOC1, THRAP3, THUMPD3, TIAM2, TIGD2, TIMM17A, TLL1, TMCO1, TMED2, TMEM128, TMEM170A, TMEM60, TMOD2, TMPO, TNFRSF10D, TNFSF10, TNKS, TNPO3, TNRC6B, TP53INP1, TPM1, TRAF3, TRAF6, TRAPPC13, TRIB1, TRIB2, TRIM10, TRIM44, TRIM52, TRIM59, TRMT5, TRMT9B, TRPS1, TRRAP, TRUB1, TSC1, TSHZ1, TSPYL4, TSR1, TTBK2, TTC17, TTL, TTLL5, TTPAL, TUBGCP4, TUG1, TULP4, TXNDC12, TYW5, UAP1, UBE2H, UBE2N, UBE2NL, UBP1, UBR3, UBR4, UBR7, UBXN2B, UBXN8, UGGT1, ULK2, UNC119B, UNC50, USP13, USP24, USP28, USP45, USP7, UTP14A, UTP25, UVRAG, VEZF1, VLDLR, VMP1, VPS13B, VPS41, VPS45, VSNL1, WAC, WAPL, WDFY2, WDFY3, WDR19, WDR3, WDR35, WDR43, WDR53, WDR76, WDR82, WT1, WWP1, XPO4, XPO5, XRCC2, YAP1, YTHDC2, YY1, ZBED4, ZBTB14, ZBTB35, ZBTB43, ZBTB5, ZCCHC8, ZDBF2, ZDHHC17, ZFHX4, ZFP14, ZFP28, ZFP3, ZFP90, ZFX, ZFYVE26, ZMYM2, ZMYND11, ZNF101, ZNF106, ZNF124, ZNF200, ZNF225, ZNF234, ZNF239, ZNF24, ZNF254, ZNF256, ZNF26, ZNF275, ZNF284, ZNF300, ZNF318, ZNF331, ZNF354C, ZNF383, ZNF432, ZNF45, ZNF468, ZNF469, ZNF470, ZNF492, ZNF507, ZNF552, ZNF555, ZNF558, ZNF559, ZNF570, ZNF572, ZNF585B, ZNF608, ZNF609, ZNF627, ZNF639, ZNF641, ZNF677, ZNF701, ZNF708, ZNF709, ZNF717, ZNF729, ZNF736, ZNF772, ZNF776, ZNF778, ZNF79, ZNF8, ZNF805, ZNF83, ZNF841, ZNF883, ZNF93, ZNG1B, ZSCAN12, ZW10, ZWILCH
